Gene lists read by software from the paper's tables and supplementary files (Rummagene). Names were converted to human gene symbols, whatever the organism studied; row order is not kept.

Genes (10): SLC25A23 B4GALNT2 TRMT44 PKD1L3 SLC4A5 KCNV2 CTC1 ATP8B4 NDUFS4 FER1L6
Column: 41065_2023_Article_299.nxml--Gene
Caption: analyze the candidate gene for the proband. After alignment and single nucleotide variant calling, 72,**1**  The mutation list of Sanger sequencing validation and co-segregation analysisSLC4A5TRMT44NDUFS4FER1L6KCNV2ATP8B4PKD1L3CTC1B4GALNT2SLC25A23

Paper: PMC10656953
